Paper: PMC11953372
Source: Rummagene, which extracts columns of genes from supplementary tables. Genes are given as human symbols even where the study used another organism, and not in the table's order.

Column: 41541_2025_1110_MOESM1_ESM.pdf-0-Unnamed_2
Genes (25): CCL22, CTSH, CCL5, NELL2, XCL1, FGFBP2, CD8A, LGALS3, TNFRSF18, FCER1G, IFI30, KLRB1, CD79A, TYROBP, GZMH, S100A4, TCF7, TNFRSF4, JCHAIN, FSCN1, SELL, NKG7, GNLY, MS4A1, IFI44L

Column: 41541_2025_1110_MOESM1_ESM.pdf-3-HCST
Genes (25): AQP3, CXCR6, TCF7, IFNG, CDC20, S100A4, CENPF, IL7R, CCL4, H1-4, CCR7, TNFRSF9, H4C3, HMGB2, RNF213, LTB, H3C2, H1-5, H3C4, CCL3, FGFBP2, LEF1, GZMK, CCL4L2, LGALS1
